Paper: PMC10254975
Source: Rummagene, which extracts columns of genes from supplementary tables. Genes are given as human symbols even where the study used another organism, and not in the table's order.

Column: Suppl_TableS1.xlsx-Sheet1-Unnamed_3
Caption: replicated 236 DMPs from previous studies (Christiansen et al., 2021; Joehanes et al., 2016) (**Supplementary Table S1**)  Supplemental data
Genes (91): AHRR ALPP ANPEP ARL15 ARRB1 ATOH8 AVPR1B BACH2 BMERB1 CBX5 CCM2 CD96 CDKN1A CEP250 CHD5 CLDND1 CNTNAP2 CPAMD8 CRTC1 CSRNP1 DMTN EDC3 EPHA4 ETV6 F2RL3 FOXP1 GALNT7 GFI1 GNG12 GP5 GPR15 GPR68 GPRIN3 HAP1 HIPK2 HMGA2 HTT HUS1 INPP4A INPP5F ITPK1 ITPR1 JAML KCNE4 KIF13B KIF1B LIMS1 LMO2 LRP5 MGAT3 MIDEAS MOB3A MTSS1 MTURN MYO1G NBR1 NCALD NDUFA11 NEDD9 NEK6 NFE2L2 NOTCH1 PACSIN2 PDE1C PIK3R5 PKIG PPARG PRSS23 PTK2 RARA RPAP2 RPTOR RUNX3 RYBP SIN3B SLAMF7 SLC18A2 SLC23A2 SLC24A3 SLC43A3 SLCO4A1 SMIM3 SNED1 SRSF10 TNRC18 TRIO TSHZ1 XXYLT1 XYLT1 ZC3H3 ZMIZ1
